Gene lists read by software from the paper's tables and supplementary files (Rummagene). Names were converted to human gene symbols, whatever the organism studied; row order is not kept.

Genes (18): CEACAM3, CEACAM6, CFH, CFHR3, CPB2, F5, FCGR2A, IL10, IL1B, IL1RN, IL6, MBL2, PROC, SERPINE1, SFTPA2, TLR4, TLR9, TNF
Column: 439_2020_Article_2128.nxml--Gene
Caption: antigen cell adhesion molecule (CEACAM) proteins found on the nasopharyngeal epithelium (Carbonnelle et al. **2**)  Polymorphisms associated with meningococcal diseaseCOLONISATIONCEACAM3CEACAM6SFTPA2INVASIONCFHR3CFHMBL2INFLAMMATORY RESPONSETLR4TLR9TNFIL1BIL1B/IL1RNIL1RNIL6IL10ACQUIRED IMMUNITYFCGR2AFCGR2A/FCGR3BCOAGULATION AND FIBRINOLYSISF5fulminansSERPINE1PROCCPB2

Paper: PMC7272491
